Paper: PMC11050965
Gene lists read by software from the paper's tables and supplementary files (Rummagene). Names were converted to human gene symbols, whatever the organism studied; row order is not kept.

Column: jcm-13-02330.nxml-Table_2-Gene
Genes (23): COL5A1 MMP8 COL12A1 IL6R MMP10 MMP3 BGN FMOD ELN DCN FBN2 IL6 IL1B COL1A1 COL3A1 FGB VEGFA MMP1 MMP12 GDF5 TIMP2 LUM ACAN
